Source: Rummagene, which extracts columns of genes from supplementary tables. Genes are given as human symbols even where the study used another organism, and not in the table's order.

Genes (1295): LRFN2, KCNJ8, NEUROG3, BOD1L2, SHOX2, CDK15, ME1, SFTPD, COL4A6, SSTR2, C4BPA, ITGAD, ZAN, KCNH6, LPO, DDIT4L, SPSB4, TIMD4, LPAR3, TGM7, TUBB8, TLR10, NAP1L3, KCNT2, TUBB4A, SLC16A9, LRRC38, CHAT, HOXA4, SPMIP5, EDDM3A, NRP2, HOXB5, SBK3, TRIM15, DNAJC5G, DGKI, FOXA2, IGFBP2, MAN1A1, DNAH8, ASIC1, RIMS1, CLNK, IGFBP4, TLL1, ITGB4, PRKAG3, CACNA2D4, TMEM121B, HOXB1, PPP3R2, LSAMP, SHANK1, WIPF3, SCN3A, RBFOX2, POF1B, PRSS3, HYAL4, CA7, ZNF423, IL9R, CYP2C18, MMP13, NLGN1, CFAP99, CST7, MST1, HOXA10, TNFSF11, LAMC1, CIMAP1C, COL1A2, BBOX1, SBK2, PHACTR3, ASIC2, PTGFR, PAPPA, SH3GL3, FOXC1, ZNF626, SDC2, HOXA1, RCAN2, FEZ1, GATM, STEAP1, PPP1R14A, GOLT1A, COLGALT2, KANK4, SLC17A2, HEPH, HNF4A, AKAP12, DMKN, AXL, DPPA2, MAP7D2, RD3L, PRICKLE1, FIGN, L1TD1, FOXL1, LGMN, FOXI1, DRD5, NNMT, PROZ, SLCO2B1, GJA3, SSC5D, SPATA31F1, IGLON5, PCDH15, COL4A1, PATE2, MPP7, SHANK2, PLCH1, DUSP8, TMIE, APBA1, OR14K1, SLC10A2, OXGR1, SIM1, BASP1, TEKT2, KLF5, RASSF10, NCAM2, BEGAIN, SLC26A9, RPS6KA6, PRPH, EN2, SLC22A7, HOXB8, SCG2, OR2A1, KCNJ5, GRIK2, LRRC15, DCLK1, FHIP1A, PRIMA1, SMPDL3A, ANKRD65, NECAB2, NPBWR1, RIPPLY3, EDIL3, DKK1, GLRB, GPR12, PLS1, WNT8A, OR9A4, SOX11, SCN1B, MRGPRF, ARPP21, CT45A10, PDE2A, DNAJC5B, ONECUT2, CD24, COL6A5, LAMB4, ASTN1, PHKA1, CYP4F11, SLC34A2, MNX1, TMT1B, ASXL3, RRAS2, HGF, SGMS2, GARIN4, PPP1R9A, ROBO2, HOXB2, COL9A2, TRPV3, PI15, FERMT2, LRATD1, MYO16, CGNL1, CACNA1B, BSND, SYT17, CEP15, M1AP, CCDC89, PIGR, OVCH1, ANXA8L1, BAALC, RAB7B, ZNF503, RASEF, SLC13A3, KCNJ15, FBN3, MLIP, SLIT2, COL21A1, LYPD6, SLC22A11, ALPP, DOC2B, CCND1, PDE4B, MYH14, CYGB, HOXC10, ANKEF1, ANKRD34A, TCF15, GDF10, TNFRSF11A, FAM135B, SLC38A4, SYCP1, ARPIN-AP3S2, FGF10, SLC22A31, PGBD5, RASL10A, NKAIN2, GABRE, SLC1A6, BTLA, PCSK2, POU1F1, GNAT1, DEPDC7, KCNK1, SIX4, ID1, TDRD9, ITM2A, NRG4, TNNI2, FGFR1, EPHA6, GJB2, GJA1, BCL6B, SELENOP, PCOLCE2, INSRR, B4GALNT1, DKK2, POPDC1, STUM, LRAT, SP7, GPR35, KCNV1, PKP1, IL23R, UPB1, IRX2, SYTL4, SASH1, CCDC136, UGT2B7, NTNG2, TMEM273, FTO, RIMS2, GABRG2, RIPK4, SLC51B, ARHGAP44, EYA1, FCRL4, ALDH3A1, IL5RA, ADRA2C, HMSD, GPC4, PIEZO2, ZBED2, GFRA3, GALNT13, SDSL, CLCN1, AGXT2, LCT, PSORS1C2, PKP2, CT45A3, LRRC28, TMIGD2, IL31RA, SRGAP1, HSPB7, CYP2E1, GRAPL, TNR, PRR32, FOXA3, ACOX2, CES1, PPIL6, PPARGC1A, NKX2-3, SYT3, CYP4F2, NTS, HTRA3, C6, DAAM2, TIPE3, C12orf42, AZGP1, CACNA2D2, NDST4, AVP, CCNO, STC2, ALOX5AP, SIPA1L2, EPHA3, IGFBP5, PRDM16, DLL3, PRELP, GNG12, GABRR3, CNTFR, MMP14, DCSTAMP, TFF3, TAFA5, VIT, LRP1B, IKZF2, STOML3, PRR36, PADI3, SPINK2, ERBB4, CAV1, SEMA6B, PCSK5, NKAIN3, SPIC, LGALS12, SLC7A3, FOXI2, COL28A1, KCNJ6, RBPJL, UGT2B11, PENK, FOLH1, TRPM6, SPATS1, VNN1, CFAP47, FAM163A, OR6F1, DHRS3, LYPD8, EPGN, BEX2, SHISAL1, MIPOL1, CD1C, SFRP5, MMP7, TMTC1, ANKRD34B, KLRF2, GLYATL1, ALPG, NOXA1, BMPR1B, ALOX15, MYRFL, TMEM92, COL26A1, LTK, IGLL1, SLC6A2, MYO18B, ANO2, HOXB3, LRP4, ELN, DPYSL5, FERMT1, CEACAM3, MMEL1, PRL, SMARCA1, LCN6, SHD, BDKRB2, ZNF474, MAGEA2B, MACROH2A2, MROH2B, GPR158, BMP4, NLGN4X, ZP2, DMRT1, LARP6, STK32A, COL4A2, VGLL3, PGPEP1L, FLT4, PLEKHA6, BMP10, OPLAH, CTSW, PDE1C, GASK1A, TPST1, SH3TC2, HOXB7, TMPRSS11F, AK4, SLC10A6, CCDC74A, TSLP, RTL1, PCDHB2, H1-6, EMX2, SIGLEC12, OR10H5, IL12A, COL15A1, RELN, TTC29, STAP1, CD96, SERTM1, CERCAM, VENTX, COBLL1, NKX3-2, TAAR1, COL12A1, CFAP263, TGFBI, DTNA, TEX14, RUNX1T1, SACK1A, WHRN, RASAL1, CHIT1, MYBPC1, APOE, LOXL4, MAOB, B3GALT5, MGAT5B, MOCOS, CHMP4C, CADM3, HOXA7, THAP10, ENPEP, GPC3, SNORC, HIF3A, DEFA4, KCNK13, CES4A, MSX2, SLCO5A1, PGF, TERB2, NDST3, THSD7A, TBXT, IRX6, HS3ST2, TLX1, CD3D, TNFRSF4, FBLN5, RHOBTB3, BCL2L14, EFNB3, LAPTM4B, PAX5, MUSK, HNF4G, CTNNA2, LRRC49, ADCY4, NCR2, ADGRG6, HPGDS, CLDN3, PCSK1N, AGRN, HES3, GRM4, SLC47A1, SPAG17, PRODH, HNRNPLL, EPCAM, GABRG1, TARM1, TEX47, LOX, ZNF532, CAVIN3, NRCAM, PRR16, HOXB9, MEIS3, CD5L, ADAMDEC1, FST, ONECUT3, NUDT14, CAPN13, TSPAN7, ABCC9, CXCL14, EPAS1, MXRA5, UMODL1, MYO3A, LRP6, PDGFD, TRDN, NPR1, HS3ST3A1, LIPF, HLA-DQA1, RAG2, ETNK2, COL25A1, SIGLEC8, SERINC2, STEAP2, MEGF10, PTGIS, EPB41L3, SLC35G1, SLC22A10, STK33, SLIT3, ANKRD18A, KLRG2, DUSP26, ZSCAN4, CX3CR1, GPR25, MPPED2, MGP, HOXA6, TRH, GLIS3, OR14A2, PREX2, FIBCD1, RASSF9, ATP1A4, ASCL4, CLEC2A, MEIS1, ATP10B, PNPLA3, CDK20, PRSS2, TPSB2, C3orf80, ARSF, CPM, SULT1C2, SPARC, HOXA5, CRIP1, MARVELD2, SEMA3A, KCNIP3, TRIM36, CACHD1, PAX2, DAB1, GREM1, KLK13, DTX3, TRIM7, CTAG2, CNNM1, EREG, RAB11FIP5, ITPKA, RD3, FUT1, IRX1, GLDN, CTAGE8, SLC2A12, CYP27A1, HPSE2, TSPAN9, MGAT4C, SPATA31E1, POU3F3, KLK1, IL13RA2, VWA2, ADGRB3, HOXB4, ANOS1, TCEAL7, BPIFB1, ASPG, AGR2, CCDC175, CPS1, PDPN, MRLN, SLC25A48, CLEC4D, DUSP21, IL33, DLGAP2, COL20A1, BLID, XKR4, SPMIP8, MPV17L, CTSE, LPAR6, CFAP46, TACSTD2, BHLHE22, ZNF608, LPL, SLITRK5, AK5, HK3, POPDC3, VEGFA, ART3, S100P, ADAMTSL1, FOLR2, ITGBL1, CYP4F22, CCL1, NPY1R, PPDPFL, POU4F1, PLEKHN1, CLCNKA, CPA4, HS6ST3, NOTUM, EPYC, SNAP25, PDYN, HOXA13, PSD3, ECEL1, SAMD11, EGR3, EPS8L3, MS4A2, FAM47E-STBD1, DPEP3, XPNPEP2, CNTNAP5, ESPNL, PRKAA2, DCDC1, PCBP3, MAGI1, REN, ADAMTS19, SPR, DOCK3, PTGDS, SRPX2, ATP12A, SOX13, GABRR1, BMP2, TDRD5, HMX3, RIMBP2, GPR153, KLK7, SCD5, CALCB, CCL19, HLF, DYNAP, CACNA2D1, HES4, UGT3A2, VSNL1, PEG10, TRAT1, KRT23, SULF1, KIF26A, EVX2, HOXA11, MACROD2, SLC24A3, PDE3B, SCHIP1, PRRT4, CREG2, GSX1, TSPYL5, PTH1R, COLEC12, HOXA3, LGR6, CLEC2L, LILRA6, SLC28A3, OR10H1, FUT6, FGF18, SV2B, PURG, ADCY2, INAVA, HBG2, SYN2, NTSR1, DAPL1, OLIG2, DSEL, NXN, NRP1, LMX1B, PTCHD4, RPS6KA2, ZNF704, ITGAX, MORC4, SYT4, PYHIN1, GABRA1, COL4A5, RNF207, CLEC14A, PDZRN3, SORL1, ELAVL4, ONECUT1, WNT7B, HAPLN4, FAM3B, NRG3, KIAA1210, COL14A1, IL17RE, RGS13, VSX1, GNG2, ROBO1, AGAP9, CPNE8, FOXQ1, ZBTB7C, APLNR, CYTL1, MECOM, METTL27, WSCD1, OR6J1, AQP2, MPZL2, TPO, KIF17, CPAMD8, CFAP144, TLL2, TFCP2L1, TNFRSF19, SALL3, CCL21, KCNF1, NEK10, PTN, CHRM3, FGF6, CHRM2, EDNRA, PRR7, RBP4, PALMD, SATB2, NTNG1, SERPING1, KIRREL1, HRC, ZNF334, BMP7, HOXA9, BCL2L10, NR5A2, AFAP1L1, PDCL2, LCN8, SCN5A, SPANXB1, EDDM3B, C2CD4B, GOLGA6L7, RSPO4, RNF150, CFHR3, OR7D2, GNAI1, BCAN, GLI3, EMILIN1, TSPAN10, MAP1LC3A, SLC2A7, SNAP91, NPTX1, DEFB1, PHF21B, SPMAP2, PSG4, AFAP1, ARHGEF5, ULBP1, COL6A6, ADAMTS3, ADAMTS5, CDH2, PTCRA, OVCH2, EFNA2, MRGPRE, CYP2C9, DUOXA1, CRIP3, GSG1L, RTP5, FAM177B, SH2D4B, ANXA8, SLC9C2, SAGE1, PAQR8, LAMA4, TEAD1, TEX15, MYBPHL, UNC80, MMP16, JPH1, CTSV, CD177, F12, CTSD, KCNN2, SEMA3D, KCNQ2, DPPA4, EBF3, NMUR1, KCNA7, NINJ1, MLNR, CFI, KRT16, KHDRBS3, KDR, CARNS1, BEX1, RRAD, LCNL1, DIPK1C, KCNJ16, NPFFR1, SOSTDC1, CLIP3, RGS1, NUDT10, SORCS2, SPOCK1, CFAP221, NR0B1, UNC5A, RYR2, CPE, ULBP3, ST8SIA6, FBLN1, OCLN, PCDH10, HTR7, IFITM10, RND3, IL4I1, CACNG4, CALR3, PALM, ERAS, KCNS3, OR6K3, LMO1, RBFOX3, KRT17, TREM2, TMEM233, KCNK9, NR6A1, RPH3A, GLI2, ADGRE1, PCDHB6, PDE10A, GABRA2, HNMT, ST18, ADRA1D, HMX2, MST1R, SMIM35, ADAMTS1, EPOP, IL1R2, KIR2DL4, FBLN2, EPHA5, CD200R1L, OLAH, FAM47E, LRRC3B, RGS9BP, BRINP2, GNG11, DLC1, GREB1, CACNA1C, PNMA5, DBX2, PABPC4L, ITGB6, DNTT, CETP, MAPK10, INA, ZFHX3, UGGT2, NECTIN4, SLPI, ADAMTS15, CGN, NGB, SLC13A5, FAM110C, WSCD2, RASSF8, KLHL13, MYO7A, SCARA3, OR14A16, TNFRSF21, DOK5, KLHL4, VWF, C1QL1, PI3, CHST4, TM4SF18, CCL8, DNAAF3, TMEM163, COL2A1, SCN7A, ZDHHC11B, SERTM2, CNTN1, ABCA9, SPMIP7, TMEM132E, PCDH17, KCNE1, SLC30A8, GNA14, KIF1A, EPHA7, FOXC2, NKAIN1, IFI44L, ADGRL4, FCAMR, GOLGA8M, GRID1, UBE2QL1, BMERB1, ATP1B4, HCN1, TP63, VWC2L, AFF2, TAMALIN, COL3A1, AOX1, GNG4, CD163, NMU, PATE4, TMEM65, TRIM72, MFSD2A, FOXF2, RAG1, RBMS3, ST8SIA5, NEUROG1, DOCK1, NKAIN4, IL12RB2, FXYD6, NRBP2, TMEFF2, SERPINB2, SCN2A, KNDC1, PTPRG, APOBEC3A, USP44, IGF2R, ENPP6, TCEAL5, ASS1, IRF6, INSL5, GRIN2B, ZNF804B, MME, MINDY4B, MYT1L, FGF13, SELE, TDRD12, TBC1D8B, CCL22, PDZRN4, CGB7, NT5E, RHOJ, SALL4, CRHR2, S100B, ZFPM2, CGREF1, SEC16B, NOS1, SCN8A, MMP1, ST8SIA2, ARC, LEP, C1orf141, SORT1, CNFN, ARSI, ADAMTS20, PRTG, SYCE1, SGPP1, MDGA2, ADCY1, TBX4, ARHGEF35, LBX1, RAB27B, OLFM3, GAS2, ATP2B2, PTX4, A4GNT, COL23A1, FREM2, CORO6, CAMKV, NUDT11, RASL12, ANK3, EDN3, BTNL9, ANXA2R, DRC11, NRXN3, WNT6, CDH11, CLGN, CDH7, CT45A5, RORB, CDHR3, INSC, CALCA, IL22RA2, KCNIP1, LY6K, CRYBB1, MORC1, SIX3, B4GALNT4, ITGA9, PRICKLE2, FOXF1, ENTREP2, TPSAB1, MPO, SLCO2A1, PCDH9, ZNF728, CD300LB, ABHD11, PTCH1, WWC1, CORO2B, IFI27, GDNF, CCDC3, CR2, DDI1, AP1S3, TGM3, TMEM121, FRMD6, CDH18, AIFM2, MXRA7, TEAD3, AADACL2, SCUBE1, GABRQ, BARX2, EEF1A2, HTR1B, ELF5, SIX1, LRG1, OTULINL, RPS6KL1, TCF23, APLN, HOXB6, RHOXF2B, ADGRF1, CCL23, AR, LAMC3, AIFM3, HOXA2, SNCAIP, CYP2J2, CD70, ATP13A4, VSTM1, SPATC1, RBFOX1, PLAAT5, SLC2A14, RHCG, KCNJ2, GRK1, OSTN, RFPL4A, CACNG8, FGD6, FAT1, CT45A1, PRKAR2B, THBS1, BGN, HEY2, MSLN, VSIR, LDLRAD3, RNF17, TNFRSF18, ARHGAP22, PBX3, COL8A1, HOXC8, OR1C1, PYGO1, CAT, NKD1, FGR, SAMD12, COL1A1, LYNX1, LGSN, FER1L6, PTGIR, C2CD4C, SLC16A14, FAM171A1, TNK1, THSD4, KRT5, TP53INP2, CRACDL, MLXIPL, FAM110B, CYP2S1, IGDCC4, CD200, PITX1, UNC5C, MAGEC1, PMP22, ASIC3, CLEC5A, LOC102723475, GABRD, BMP3, GDA, ZSCAN1, LGI3, SPP1, MEST, NOS2, VSTM4, ADM2, MUC16, ELANE, OGDHL, PTCHD3, DIRAS3, CBY2, ZNF385C, FBXO27, COPZ2, CCL18, MPDZ, LTBP1, HLA-DOA, VAT1L, BEND2, ESYT3, TEAD4, PTPRZ1, AADAT, RSPO2, ACTL8, COL11A1, ABLIM3, SEL1L2, SOX1, PCSK6, KIF5C, TWIST1, KIAA1217, LCN10, NR2F2, THY1, B3GALT1, H1-2, RNF182, CCL24, STAC, PLA2G4A, SVOPL, SERPINF1, COL6A3, OR2A7, AIRE, SLC34A1, GAL3ST2, NPHS2, C1orf87, SYN1, FZD8
Column: jcav12p2151s2.xlsx-Table_S1-Table_S1_DEGs_in_low-_and_high-HOXA-AS2-expressing_AML_patients_identified_by_edgeR; jcav12p2151s2.xlsx-Table_S5-Table_S5_Survival_analysis_results_of_DEGs_in_low-_and_high-HOXA-AS2-expressing_AML_patients
Caption: Supplementary tables  Click here for additional data file

Genes (892): IFT54, VEGFA, TTC38, SMAGP, WDR91, SATB2, DHRS3, CFAP157, HOXA5, ZNF133, SLC39A6, OCLN, CCL1, C12orf75, UNC80, OSMR, GLRX3, SRSF12, HOXB4, TOGARAM2, BMERB1, AP1S3, RTKN, KATNIP, WWC1, RIPOR2, HOXB2, HSDL1, PDCD4, RHEBL1, ART3, MXRA7, DDB2, GK5, UGGT2, SIPA1L1, BBS7, WSCD1, CDR2, ARSF, IFNGR1, TCF23, NEDD4, MFSD2A, ZNF334, CACNA2D4, DCDC1, IGF2R, CD34, NUDT7, TSEN54, ADO, ADGRE1, LRP6, ZNF496, RPTOR, UPB1, BBS12, RRN3, GLDN, FPGT, MEST, NECTIN4, STAC3, CD320, CEP170, C3orf80, SAMD11, DNAJC10, PSEN2, TIRAP, DPY19L1, STRIP2, GPC3, CD300LB, CIROZ, CUL1, POLE4, SLC11A2, MPND, SGPL1, TAS2R60, KHDC1, MYCBP, PRDX3, FAM114A2, TNFSF14, TENT4A, FAM20C, PHKA2, ZNF654, MAPK9, AAGAB, TRIM46, SLC35B4, INPP1, CDC42EP3, MACROH2A2, ONECUT2, RNPEP, CPQ, ASCC1, RPUSD3, NUDT6, HOXA7, STAT5B, ST3GAL1, PRUNE2, ABHD1, ZDHHC13, NFYC, SORL1, PPARGC1A, CBR1, GDPGP1, TMEM106C, PRDM16, SNX10, DNAI3, VSIR, SDC2, AKNAD1, NRROS, EGFL7, C16orf46, SLC35B3, FSD1L, HOXA1, LY9, PALM, ZFHX3, CPEB2, DAPL1, SYS1, EFNB1, VDR, ARSD, TBCC, DCPS, PLA2G4A, ZNF396, SIGLEC12, DAGLB, GATAD1, ARHGEF6, CAT, CD4, STK32C, USP13, CHIC1, ZNF830, TP53I3, PDK1, PPM1M, LNX2, ARTN, ORMDL2, SLC45A4, SYT2, COL9A3, FBXO42, C2orf69, EIF4E2, OPA3, KAT14, NIPAL2, PMP22, MEF2A, C2orf92, TRIM32, BBS2, PSTPIP2, FAM135B, FIGN, LRRC43, ARHGAP22, EPHB4, ALDH3A2, PIGM, STK24, MMEL1, TTL, LRTM2, REEP5, FEZ1, ANAPC16, AXL, SORT1, MAX, ZNF626, KDM4A, RASL10A, SQOR, VNN1, NWD1, LOC102723475, ENPP4, SLC25A12, CNOT12, SCHIP1, SYP, SIGLEC7, DUSP18, MGST2, LRG1, PTGFR, ENOX2, ABCC10, NBPF20, IDH2, LDLRAD3, NEK9, STK33, ST6GAL1, CSF3R, PROSER2, NOD1, RAB11FIP5, HAPLN4, ATP6V0E2, CD200, LRFN1, PPM1L, INSL3, RTN4RL2, CTAGE8, STAT6, IFI16, IQGAP2, OR2A7, ONECUT3, PGBD4, CREG1, MOV10, LRRC49, ANO6, TSPAN13, ZBTB6, KAT6B, EPB41, CLCN1, PGAM1, CRACD, FCHSD2, CPNE8, SPARC, HPS4, PTPN9, CT45A10, RAB11FIP3, PPA1, LYPD6, HEATR6, C1QL1, LOXL3, TBXAS1, KCNJ5, STX6, CAMK1, C6orf120, LPO, ADSS1, CDC50A, GNG2, C6orf47, SYNGR1, MED20, CASP9, FAM120AOS, C6orf89, MPO, MCF2L, PRAG1, ADGRG6, NEK8, SLC15A2, IL12A, FRAT1, CA5B, PLXND1, DOK1, HOXA9, RAB3D, IRAK4, GPR132, NPR3, FAM47E-STBD1, SCMH1, RGCC, GPR107, DTNA, CHP1, CLDN3, PCBD1, TARS3, SPOCK1, HSD17B4, AGTPBP1, SCML2, NTM, TUT4, SH3RF1, IFNL1, HOXA6, SKAP2, MS4A4E, CXCR2, PCYT1A, REEP3, SEC16B, ARL5B, IDH1, FAM110B, DEPDC7, ITGAM, PPCS, ADAM33, FXYD1, WDR5B, SPTBN2, HOXA4, SLC10A6, APP, PLEK, LILRA2, BCAR3, ZNF641, PRICKLE1, PREP, PPID, PTGIR, GOLGA8R, BMP8B, ITGA9, LRRC27, MMP7, SVOPL, RMDN2, LYRM2, ANKEF1, GHITM, KLHL12, CASP6, MR1, COL4A5, LACC1, RHEX, MSX2, BCR, CRTC3, GOLGA8M, PABPC1L, TAL2, TRIM24, UBE2E2, ITM2A, P4HA1, PRKAG1, HNMT, ASB1, ZFYVE19, SIPA1L3, CBFA2T3, HNRNPLL, CHCHD10, CCDC13, OSTF1, RFX2, SEL1L3, SLC36A4, PKDREJ, CEP41, DSE, ITM2C, ZNF726, WDFY1, HOXB3, WASHC3, SGMS2, ZNF503, HIPK2, RAB7B, EMG1, GALK2, CHST4, RNASEL, ID1, FBP1, SDSL, CT45A5, NR1I2, NUP42, SEC23B, MAN1A1, ADPRH, PTK6, NANOGP8, LRRC37B, NBL1, CCL23, LPCAT3, ATP8B3, C2CD5, PIWIL4, HOXA11, FGF10, TOR3A, HOMER2, SEPHS2, GSPT2, CASZ1, CHLSN, RIPK3, MSANTD4, RALB, H1-0, IDE, ZC3H12D, IZUMO1, FUCA2, ZNF124, LRRC63, KLF5, BID, GOLGA6L7, RNF125, PALD1, NIPA1, ERG, ZNF658, IGFBP4, LPAR3, TNS3, NCOA7, BASP1, ASB13, NIBAN1, DHRS7B, RNF220, ORMDL3, NUDT12, CASKIN2, VSTM1, USP54, SERINC2, ANKH, RAD23B, C1RL, ALOX5AP, SLC16A5, FAM184B, SIRPD, LUZP1, CCDC74A, BCAP29, COX15, AFAP1, FSCN1, MTF2, FSD1, COPZ2, ZNF775, ULBP3, EAF2, THTPA, MTMR9, TRIM59, ATP8B4, MTRR, RRAGD, SEMA4D, TMEM263, CCDC126, THUMPD3, TBC1D20, SCP2, LRRC20, ARHGAP44, PAQR8, IQCE, SYT17, SRGN, LTB4R2, CD300C, TMIGD2, RNF130, ANKLE2, SLC35G1, MPP7, TIGD6, PYHIN1, EFCAB6, DCBLD1, THAP10, SLAMF1, CCDC24, UBXN2B, OCEL1, IGSF10, RRAS2, CDC42EP1, STS, PRDM2, DRC9, LCMT1, PRR32, CAMK2A, SPTAN1, DTD1, EDEM3, NPHP1, AR, PCYOX1L, SLC35E3, FCAMR, TSPAN7, KRTCAP2, FAHD2B, NAV1, CNN2, LSM14B, ADAT1, ABCG5, GNG7, MAP4K4, SLC9A6, HTR7, JUP, SPR, HSD17B7, PPIC, FAM81B, CXorf65, HIP1, CIITA, NKX2-3, RABGAP1, AFF1, UBFD1, TREML2, GOLGA8H, HOXA2, SLC27A4, TRAT1, SMC4, ARHGAP11A, FBXO22, NT5DC4, IL12RB1, CD160, PRDM12, HMGN3, CLDN23, ABHD2, CLN5, SAGE1, KRT23, SLC2A9, CCL22, ANXA4, DNMT3A, HENMT1, CES4A, LBHD1, SCG2, EXOC8, SLC38A10, AIFM1, BAALC, AGMAT, GOT1, STMN1, ARHGAP5, QNG1, HOXB1, S100A1, CDK20, FTCDNL1, PHYHD1, HK2, MPRIP, IKZF2, NOTCH3, MFSD1, SHMT1, PRRT4, PBX3, PLIN5, STEAP1, NT5DC1, CNPY4, TAMALIN, CCDC6, C5orf63, GYPC, SLC5A9, WNT7B, CACNG4, HUS1, ITGA6, ARHGEF3, REN, SRGAP1, IFT57, GDAP1, ZNF449, CDCA7, CCDC136, RHOBTB3, KIF16B, AIFM3, MCTP1, GUCY2F, CELSR2, LHFPL2, ARL6IP5, C9orf152, PTAFR, FNBP1, CARD9, PHACTR3, STAP1, CD244, SLC29A3, SCPEP1, ADCY2, LAIR1, C16orf96, PPA2, TMEM243, ARL2BP, GLIS3, SNX24, INSC, CHMP3, KIF3B, RANBP9, MEIS1, GPSM2, POLI, ARHGAP10, POP4, PRXL2C, CACNA1C, CES1, POU6F1, PDGFD, SOCS4, LIMK1, ZNF555, HSPA12B, LRRC8A, TMEM14A, SLC22A16, C1orf21, JKAMP, TPM4, TMEM181, SDE2, KIRREL1, SARM1, TLR4, RMND5B, NMNAT1, APH1B, SPG21, ASL, CCNY, PDE3B, EMB, PLS1, ARHGEF5, RETSAT, IFITM1, EXOG, SLC25A35, TMEM65, NRG4, CNDP1, AK2, TK2, ULBP1, PIGU, CLSTN1, PRDM6, BOD1L2, ABHD6, CHRFAM7A, TTC3, PNRC2, IRAK1, ZNF608, USP31, CPE, PCTP, ARHGAP23, RFT1, HK3, LDLRAD4, PDE4DIP, ADAMTS5, MDM2, MYRIP, TRAF5, ZFR, TOM1L1, UBLCP1, GOLGA8J, ITGA7, EEF2KMT, BBS4, MRM2, RBKS, DZANK1, C2CD2, COL11A1, S100A13, DKK2, ANPEP, SCCPDH, PHYH, SCUBE1, AP3M2, NXPE3, NFS1, AADAT, ZNF704, SLC38A2, ASRGL1, EI24, METTL25B, MPV17L, BSND, FRMD6, ABHD11, SIRPA, C4orf36, PRKAR2B, IGF2BP2, PEAK1, SUCLG2, ATRN, FAM151B, MARVELD2, SLC46A3, FNBP1L, HEBP2, IFT80, SFMBT2, PELI3, ASB2, CFAP263, TOMM40L, M1AP, KMT2A, AK4, CBX2, RDM1, TBC1D8B, RPS6KA2, CYP2E1, JAK3, FUT4, SV2B, GOLGA8S, PNP, ALS2, CTSV, CLIC4, ALDH3A1, CCND2, CNIH4, SPATA9, PRKCD, LTB4R, HOXA3, RAB40A, CPT2, DMXL2, ZNF721, COMMD3, CPB2, NCEH1, SCN8A, RASGRP3, HOXB6, HGF, HPGDS, PRR5L, TMT1B, EPGN, EML2, TMCO4, SPIN3, AFTPH, ACOT4, GNAI1, KDM5B, IAH1, MICAL3, TMEM87B, ANOS1, DDI1, ZCCHC2, GSDMB, C4orf33, HS6ST3, PKNOX1, LPCAT1, RETREG1, ALOX15, THSD4, CCDC121, CMTM8, RINL, AMT, HOXA10, IFT70A, MTSS2, LIG4, BBS10, SLC7A5, BRS3, KCNC4, UNC5A, PLBD2, TPRG1, ABHD17B, SERINC5, ARHGEF35, RAB43, ANK3, CAMK2G, TULP4, LRRC58, KANK3, SLCO5A1, ADGRG2, OTULINL, PAQR7, TMEM38B, SHANK1, ERO1A, CCDC73, GRAMD1A, SCG5, TRIO, FBXL17, TRIM68, CLEC16A, GOLGA8N, CYP2S1, UQCC5, AIFM2, NDUFS2, SART3, IPO8, PALM2AKAP2, INAVA, GALNT1, USP40, FGFR1, ETFDH, XPR1, SORCS2, PIP4K2C, FARP1, FRAT2, BEND3, TSLP, ABITRAM, AP5B1, CERS4, RPS6KA5, WASF1, TGFBRAP1, RAP2A, GOLGA3, GPR25, TXNDC12, SLC16A3, GNA14, ENTPD7, KAT6A, MFAP3, ATG3, DAGLA, SPATA6, ST8SIA6, CT45A3, CLMB, HS3ST3B1
Column: jcav12p2151s2.xlsx-Table_S6-Unnamed_1; jcav12p2151s2.xlsx-Table_S9-Table_S9_Prognostic_values_of_HOXA-AS2_co-expressed_PCGs_in_AML_patients
Caption: Supplementary tables  Click here for additional data file

Paper: PMC7974522
